Paper: PMC11219739
Gene lists read by software from the paper's tables and supplementary files (Rummagene). Names were converted to human gene symbols, whatever the organism studied; row order is not kept.

Column: 41598_2024_Article_65982.nxml-Table_5-Unnamed_0; 41598_2024_Article_65982.nxml-Table_6-Unnamed_0
Genes (8): CD82, CDK5RAP1, CKLF, NUCLEOLIN, POLR3G, POLR3H, SUPT20H, TBL1XR1
